Paper: PMC6085761 (part 1 of 2)
Gene lists read by software from the paper's tables and supplementary files (Rummagene). Names were converted to human gene symbols, whatever the organism studied; row order is not kept.

Column: 13059_2018_1492_MOESM5_ESM.xls-Gene_list-Pan-cancer_Hypermethylated_Canyons_genes
Caption: promoters and gene-bodies. Functional annotation of their associated genes (Fig. 3a and Additional file **5**)  Table S4. GO functional annotation of pan-cancer hypermethylated, hypomethylated, and conserved Canyon/cUMRs genes. (XLS 698 kb)
Genes (429): SLC32A1, PAX5, POU4F1, HOXC8, HELT, NFIB, SYT6, GFI1, RABL6, TMEM132C, DMRT2, SLC35D3, TSPEAR, HOXA7, VGLL2, SNTG1, HMX3, SOX1, ICAM4, ESRRG, SHISA2, TBX15, NRG3, NRN1, RGS20, RUNX3, TCERG1L, PRDM8, PAX9, MEOX2, SOX7, FOXA1, NKX2-1, CDKN2A, DMRTA2, ASCL1, SLIT2, ROBO3, HAND1, TBX2, GRIN2A, PAX2, BSX, TRIL, GSX2, NPTX2, BRINP1, ZEB2, URAD, FOXF2, CYP26C1, WT1, TWIST2, INSM1, LIN28B, BRINP3, PYY, KCNN2, HOXA9, LHX1, HOXD11, GABRA2, HOXA13, VSTM2B, HOXC6, HNF1B, HOXC9, PROB1, GABRA1, FEZF2, SHISA6, EVX2, HOXD12, AJAP1, RYR2, HHEX, ADCYAP1, GALNT13, GAD2, PTPRN2, LRAT, SATB2, KCNQ5, EN1, TLX1, LBX1, TLX2, DRGX, TFAP2D, TBX1, H1-5, DLX6, PTF1A, H2AC16, KLF4, COL4A1, VAX2, FAT4, NAGS, PRAC1, EMX2, NELL1, NKX1-2, RNF220, IGSF21, FOXF1, ONECUT1, NKX6-2, GDNF, KCTD8, CA10, SLC12A5, FOXL2NB, FOXL2, FOXC2, SLFN12L, SHISA9, CBX8, VAT1L, CSMD2, GAD1, SIX3, IRX1, HAPLN2, CHAT, NTRK3, SLC16A12, GRWD1, ADRA2A, NTRK2, NEUROD2, WRAP73, SLC17A6, ITPKA, FOXG1, DLX4, OLIG3, TBX18, ZACN, ZIC2, LINGO2, NCAM2, EPHA5, ANKS1B, PAX3, IGF2BP1, DSC3, CALCA, GATA2, BDNF, LRFN5, HS3ST4, ELAVL2, HMX1, OLFM1, OTP, PTPRT, LHX9, TP73, FOXD2, CBLN1, HOXD13, CCND2, DBX1, EVX1, ACOXL, SLC9A3, HOXC12, FOXH1, GRIN2D, DPP10, BARHL1, NPBWR1, DMRT3, LRRC3B, H3C8, VENTX, SOX14, WNT3A, POU4F3, SLITRK3, PAX1, CD70, TWIST1, FOXD3, FGF5, EBF3, CRMP1, SOX2, TFAP2B, TFAP2A, OTX1, FGF19, FGF14, HOXD8, C1orf94, SFMBT2, SKOR1, NKX3-2, FMN2, GABRB2, VSX2, LHX4, KIFC2, GFRA1, ZIC5, SIX1, CDH11, C1QL2, NXPH1, KCNK9, ISL2, ZFHX4, CTNND2, TSHZ3, SFRP1, DOK6, TAFA5, AJM1, SOX21, SIM1, DPYSL4, PITX2, ATOH1, IRX2, DUOX2, GSX1, NKX2-6, INA, TCHH, OTX2, TLX3, HPSE2, TBXT, FOXE1, SIM2, LHX5, ESAM, PAX7, HOXB13, DUOXA2, NTF3, CBLN2, MSX1, BCL2L11, POU4F2, MTCL3, TBR1, RORB, DZIP1, SP5, TMEM132E, HSF4, SOX17, PCSK1, PCDH10, SHOX2, HSPB6, SLC8A2, KCNG3, FGF13, NEUROG3, TOX, IRX3, NKX2-3, HOXA10, NLGN4X, VSTM2A, LHFPL3, BHLHE22, EN2, RSPO3, PROSER3, BUB3, SOX9, CADPS, ADRA1A, PRKCG, TBX20, HMX2, ST8SIA4, TAL1, ZFPM2, NKX6-1, GRIN3A, GATA4, GATA6, NOVA1, EMX1, EBF2, LIN28A, MYOD1, PCSK2, SYT1, ADARB2, LHX8, FOXB1, NR2E1, FEZF1, MKX, PTGER4, GATA3, PRDM6, SALL3, NKX1-1, EOMES, NEUROD1, OSR2, COL12A1, GRIA4, RSPO2, NR5A2, PHPT1, NCAM1, NEFL, ADRB1, EYA4, VAX1, SHH, SP8, PKNOX2, RAX, NKX2-5, PRMT8, DKK2, BARHL2, ASIC2, PRDM13, ICAM5, UNCX, PGR, FOXA2, IRX6, PAX6, BARX1, CNPY1, CDX2, PRRX1, PROX1, VSX1, PRDM16, GABBR2, PRDM12, SHC3, EGR4, OLIG2, BHLHE23, NEUROG2, CACNG8, MSC, RIMS2, RFX4, ISL1, NR2F1, RBFOX1, MYO3A, PHOX2B, CYP1B1, DLX1, CELF4, SP9, EXOC7, ISLR2, HECW1, CFAP61, PCDH8, HOXC4, BARX2, SORCS1, HS3ST3B1, FEV, GRIK3, ACTA1, TMEM121, CSMD3, HAND2, RASSF10, POU3F1, TCF21, MTA3, IRX4, DLX5, LAMB1, TBX5, FLI1, ZNF521, LHX3, SORCS3, GALR2, SHISA7, EDIL3, LMX1B, RUNX1T1, FLNC, GDF6, HOXA1, DCC, BMI1, COMMD3-BMI1, PRAC2, SLC18A3, STK3, SLC6A5, PTP4A3, LHX2, GPR139, RALYL, CYP26A1, SV2C, TMEFF2, MAFB, ONECUT2, IGSF9B, POU3F3, NKX2-2, TFAP2C, POU3F2, XKR4, NPR3, EBF1, GBX2, GSC, SYNGR3, NRXN1, COL4A2, SCRT1, ALX4, SALL1, FBXL8

Column: 13059_2018_1492_MOESM5_ESM.xls-Gene_list-Pan-cancer_Hypermethlated_cUMR_genes
Genes (1168): ALDH1L1, LCE3A, ITGA8, C1QL4, CCDC175, NOS1, IQSEC3, SYNM, PCDHB12, FOXI3, PTH1R, INSC, TMEM130, GJA3, FAM135B, TRHDE, CDH13, CCDC13, RIPPLY3, CNRIP1, KCNC1, AMER2, THY1, MST1, SV2A, ARHGEF33, CPNE8, ZC3H3, GABRA5, TDRD10, CHRNA3, UTF1, CIDEA, FOXD4, ZNF829, HAS1, PCDHA2, DAW1, RNLS, ENPP2, RBFOX1, PDE1B, VILL, ITGA9, MACROD1, GOLGA3, NBPF9, MAL, CDO1, GPR153, SLC5A2, NTSR2, SBNO2, ALDH7A1, PEX5L, ACTN3, FAM162B, STMN2, FGF8, MGAT4D, CD8B, GALR3, ASIC3, TMEM240, CNR1, WNT16, MEIOB, NOL3, SRGAP3, ZNF280B, NBPF10, KDM6B, SLC35F3, SIX2, CCDC181, DEUP1, SYN3, PAQR6, AKAIN1, MGARP, SLC47A1, NAPSA, PDIA4, ST6GALNAC5, PCDH20, SPRN, KBTBD11, H2AJ, COXFA4L3, CLDN5, PPP1R16B, KIAA1614, MAGI2, GJD4, RYR3, RFX8, PTPRR, SLC6A17, HTR7, RGS17, DOCK2, MUCL3, ZZEF1, BTG4, CCDC8, PCDHA5, SCRT2, GAPDHS, KCNA5, C19orf81, FIGLA, RASGEF1A, DNAJC6, ABCB1, PCDHA7, ADCY2, PROK2, C12orf56, COLEC12, NRXN2, CLEC11A, CNIH3, MAST1, TCF15, ALDH1A3, DPYSL5, GRP, TRIM72, L3MBTL1, VIPR2, ELOVL2, TSPAN11, GABRG2, ZNF662, CEP15, PLCD1, DLGAP1, ARL5C, PRDM16, RSPO4, CPLX2, HLX, DPP10, GRM3, NBPF20, B3GNT9, DYDC2, TMEM101, DRD5, SYNDIG1L, OSBPL5, TMEM63B, NOX4, CACNG8, ADAM33, FOXD4L6, AEBP1, SYNDIG1, HCN1, ZSCAN12, BEGAIN, NPM2, ZSWIM2, SLC10A4, ANKRD45, RNF32, EIF4E1B, SHD, KCNAB3, SPMIP8, STK32B, SFRP2, TBX21, OSBP2, HCRTR2, BTN1A1, MAOB, DGKZ, NRIP3, GPR62, FNDC1, PCDHA4, TSKU, TBC1D30, LAMA2, DES, APCDD1L, FRRS1L, C14orf39, C1QL1, XKR7, MEGF8, BMP8A, SLC8A2, CLEC4G, EFEMP1, SLC6A15, PTGER3, CPLX1, TMEM26, NPHS1, ANKS1B, MOXD1, PDE4DIP, GPC5, PCDHGA1, LY6H, FES, RELN, MINAR1, PPP1R14A, SMTN, TRIM9, TMEM235, RASGRF2, COL6A5, KCNK17, ZNF606, C2CD4B, PDZRN4, OBSCN, FOXD4L3, RAMP3, ADRA1D, FGR, LBX2, NLGN1, MOK, GAS7, L1CAM, GRIK2, ETS1, SCARF2, AVP, ASCL4, NOTCH3, ZNF215, CLEC3B, PSTPIP2, SHF, ITPA, PDE1C, CCK, F10, ATP6V0A2, GJD2, RASL10B, CASR, POMC, HHIP, PCDHA6, TMEM200A, ZDHHC19, CRHBP, DNAAF3, KLHDC8A, PHETA2, MAP6, AARD, DRC1, KCNJ3, SYT10, ADAMTS18, ZSCAN18, HCK, PCDHA10, NFATC1, LINGO3, HTR1B, RAB25, FFAR4, LAMP5, GABBR1, NHLH2, CD40, PCDHB16, APBA2, MEF2C, PNMA8A, OXT, USP4, SALL2, FSCN2, ASB18, KY, USP44, FLT3, HPDL, AVPR1B, ZNF334, TAF7L, NEUROG1, NPHS2, C12orf42, ZNF90, PRRT4, KCNK2, SRRM3, SPAG6, JAK3, CD8A, ACP5, STRN4, SLC18A2, ACP7, TNFRSF10C, PEAR1, PEAK3, ANKRD34C, INA, PCDHGA6, PCDHGB1, GRIK5, SLC22A31, FGF14, CACNA1E, NWD2, SLFN13, MAP1LC3C, FLT1, HS3ST2, GPR158, HMCN2, CA9, TRPV3, COL26A1, LACTBL1, CACNB1, KCNA3, ICAM1, SNORC, ARHGEF25, SYT15, PTGIS, DRD4, NOTO, DYNLT5, ZAR1, ACBD4, PACS2, MCIDAS, GDF10, BOLL, EPSTI1, PIF1, GFRA4, RBP1, NDP, CACNA1B, TRIM17, ACTC1, ITPRIPL1, KIF19, AKR1E2, PVR, CNMD, TRIM67, BCOR, SGIP1, DAB1, RFTN1, ERG, PCDHGB5, COL12A1, MAMDC2, IL17REL, EPHX3, CCDC3, PNMA8B, SPON1, GSG1L, CDH23, ACVRL1, SLC22A3, CHRDL2, FRMD4A, MYOZ3, TSPYL5, PCDHGA2, SNCB, GABRB1, ADGRB1, CRABP1, POPDC1, TIGD7, CXCL12, LHFPL4, CPXM1, PHOX2A, ZYG11A, STON1-GTF2A1L, GREB1L, ADCY5, WNT3, YBEY, H2AC14, F13A1, TTC28, GATA5, SOX18, NMRK2, LEPR, NKX6-1, HVCN1, PPFIA3, AGRN, ACTL10, GRIK1, RCC2, CDH7, NKX2-4, GALNTL6, FOXL1, FILIP1L, ITGA4, DKK1, NIPAL4, NKX6-3, IKZF1, CKM, NCKAP5, MEDAG, MMD2, SLC17A7, ZNF880, CYP11A1, FGF4, PPM1H, RIMS4, ZNF471, TMEM145, SOST, GABRA4, HCN4, SPDYA, KLF13, TCAF1, IRF8, PPP1R18, YAE1, ERN2, SLC7A14, TMEM178A, ACRBP, CTNND2, TBC1D28, RYR1, EPHA10, BNC1, KCNE3, SLC24A4, PPP1R13L, MEIOC, FBN1, HS3ST3A1, N4BP3, EID3, COCH, CCDC178, BHMT2, EVC2, ADAMTS16, PKP1, SLC13A5, MLC1, DLGAP2, WNT2B, UNC13A, KHDC1, KBTBD13, H2BC5, AVPR1A, AOX1, KCNAB1, FOXD4L1, TSPAN33, KCNV1, DRC11, PROKR2, RSPH9, BMP3, BICDL2, STAT5A, CNTNAP2, CH25H, TAMALIN, RET, AGTR1, DYDC1, RBPJL, SPOCK2, ARRDC2, TMEM171, SIM2, SLC2A3, ANKRD34B, TOX2, GHSR, LIMD2, H2BC14, NID2, SNTG2, ICAM4, COL25A1, C5orf52, IRS4, TMEM176A, OLIG1, PYY, UBE2H, LAYN, SMOC1, SNCA, MAGI1, ZFR2, MIXL1, SLC7A4, ARSG, DRC2, BEST4, ZNF814, ARHGAP20, PKN1, G0S2, WNT2, GREM1, SLC30A10, PAK3, H3C3, ZFP41, SYT13, LHCGR, PLPPR5, GRID2IP, TAC1, ZNF354C, ALOX15B, SCTR, OTOP1, TAL1, TAFA1, CHRNB1, SOX30, ANKRD35, PAQR9, SPRY4, PLAAT5, CCBE1, ST8SIA5, CDHR1, CLDN11, GPC2, CMSS1, ATP4A, TAFA4, PLD5, CLIC6, GIPC2, COL14A1, CRHR1, ZKSCAN7, SYNE1, ZNF502, PLXNA4, ADCY1, LIMS2, DPY19L2, COL5A2, ACTN2, TRIM71, FSTL1, NEUROD6, GRIN2B, TMEM176B, RUBCNL, DMRT1, CDH4, TET1, CNTN4, NTM, TMEM196, INSRR, ZSCAN23, MPV17L, PRRX2, ZNF518B, DLGAP3, TNIP3, H6PD, WIF1, MOGAT3, CPNE5, SYCP2L, CRHR2, THBS4, AMN, CCL28, NACAD, SHISA7, SLCO4C1, ANK3, LCNL1, SLC5A7, ZNF470, FAR2, TRH, ZNF492, MCHR2, ARHGEF4, ZNF671, PRDM8, FBLN2, ADAMTS15, NBPF8, FAM163A, LRRC38, MT1E, KIAA1217, C11orf87, SFRP5, SPIB, ZNF229, TMEM132E, ABCC8, ADRA2C, TRIM36, DSCAM, ITGA5, THAP4, RASGRF1, OCA2, NKAIN4, KCNS1, CNNM1, BHLHA9, TBX20, HTRA3, MGAT5B, DHRS4L2, LURAP1, CRCT1, LYPD5, COL24A1, SELENOV, TERT, LMX1A, NPY5R, CDH22, RINL, ELANE, ZDBF2, MT1M, ASCL1, TNFRSF8, NR2F6, GLT1D1, ASPG, ALX1, HMGCLL1, COL6A2, CPEB1, CTXN2, OLFM1, NECAB1, CALHM6, ZNF233, GPX7, DTNA, CHRNB4, ADAM12, HEYL, ALKAL1, RBM24, TTBK1, RIPOR2, CPAMD8, ZNF423, CDX4, PTGER1, SLC16A8, ONECUT3, PTPRN, SLC13A3, ZNF75A, PTCHD4, ANKRD29, DLL3, PCDHGA7, MROH6, PITX3, ZNF704, PTGDR, WDR86, ULBP1, FBN2, CCR10, KCNJ8, SLC38A11, EREG, HS3ST3B1, ANOS1, KCP, NAALAD2, TRABD, PCP4L1, MLNR, SHE, UNC5D, PGM5, REM1, GALR1, CR1, ELAVL4, LRRTM1, IRAK3, SUN3, TRIM58, CACNA1A, PLCXD3, ARHGAP35, MBD1, MPZ, NXPH2, GNA11, KCNIP4, CHST8, UCN, MT3, C1orf87, TSLP, GLIPR1L1, GLB1L3, GALNT9, GLI2, MESP2, PAX5, PLIN2, CLEC14A, CPNE7, MMP9, POM121L2, TMC4, USP2, KHDRBS2, HRH2, SERTM1, LTK, DRD1, BCL2L10, GUCY2D, CLVS2, HBZ, CILP2, SHROOM2, ATP5MC2, LRRC34, S1PR3, NKPD1, COMP, SLC35F4, MEGF10, PHYHIPL, SRRM4, ZFP82, ADAMTSL1, RBP7, SYT17, ALDH1A2, ZNF568, PTPRU, NLRP6, ATP10A, STOX2, PCDHGA5, ELMO1, PRKCB, DDX25, SLC6A1, SLC5A5, CLDN23, CMTM2, CCDC184, ZNF730, DDN, KCNA1, PSD, CHST2, MMP23B, LSAMP, ADAM32, CYP2A6, CWH43, CHL1, MYO3A, PROM1, EPO, NPY4R, KCNS2, MXRA8, CACNA1I, ARL10, SEC14L6, SLC8A3, RIIAD1, KCNA6, TRIM59, SERPINB9, SEZ6L, IGSF1, C1QTNF12, SNX32, ALOX5, CACNA2D2, PCDHGA3, KCNT2, DNAH10, OXTR, PDE4B, CRYM, DACT2, ALX4, GCM2, CLDN6, MAJIN, GPNMB, SERP2, ECE2, NAT16, EPHA6, GNG4, CLEC2L, HSF4, PROCA1, ZNF501, CR1L, RIPPLY2, ADRB3, MOS, ANKRD13B, CKLF-CMTM1, JAM3, ADAM19, GDF7, CNTNAP1, IL12RB2, TMEM220, FAM43B, DTX1, NEUROG3, C10orf67, CD38, DBX2, ALPL, PCDHA9, PCDHGA8, ZBTB7B, ACAN, PCDHGB3, KLF14, PUS3, FGF2, SPEG, RNF220, KLF16, JPH4, CELSR3, DMGDH, CMTM1, KRT27, SMOC2, CFTR, SCGB3A1, TMEM200C, NTRK1, DLK1, TRADD, SPTBN4, ANK1, KIF5C, AKR1B1, CYP7B1, LEMD2, PAMR1, NRG1, PTK2, BCL6B, SH3RF3, COL22A1, SHANK1, NEXN, PCDHGB2, NPFFR1, EPB41L3, CBR1, ACOT12, NHLRC1, TRIM54, PHACTR3, PODN, HTR4, PHYHIP, DSCAML1, NPFFR2, NTSR1, WNT3A, PTPRM, TLX1, GNA14, EMX1, NID1, SNAP91, CD14, HSPA12B, EFCAB13, C8orf88, CAPS2, LDLRAD2, MATN4, ZFP28, FOXL2NB, ADCYAP1R1, SLC2A2, ECRG4, CRTAC1, PRDM14, ARSI, AHRR, ADAMTS12, SPON2, ECEL1, GLP1R, KCNK16, DNM3, PCDHA8, PDE4D, DNAH8, CPT1C, CARD11, FOXE3, SEMA6D, CBS, SPATA32, NTN1, UCP1, GNAL, MT1G, GJA4, CFAP46, STAC2, TMEM179, LRRN4, CACNB2, ATP8A2, CXCL6, CNPY1, CYP27A1, BEST1, NDNF, PRDM13, FBXO47, ITIH5, SFRP4, VSTM4, TTYH1, RIMS1, TNFSF11, CARMIL2, HTR6, TAFA5, SLC6A2, DCHS2, HJV, IGDCC3, GMPPA, SS18L1, H2BC3, CD34, ST8SIA1, FADS2, SYN2, POMGNT1, SMIM43, ITGB4, ANPEP, SDCBP2, UGT3A2, CLDN10, CD72, ADAMTS13, ZNF232, GPR12, C1QL3, SPOCK1, ESRRB, FGF11, LAMA1, RAB31, HOXD1, ISOC2, PTPN5, ZNF311, SAMD3, EGFL6, SLC1A6, PDPN, BAALC, TACC2, PCDHGA4, C3orf62, ERFE, RIN3, DLEC1, ITGA11, NPY2R, PGAP4, PPP2R5C, NPAS3, DIDO1, ANKRD33B, CELF2, OPCML, DGKQ, L1TD1, NODAL, SPEF1, NAP1L4, ADM5, TUBB6, ZPBP, CHP2, DGKG, RPL39L, SLC35G2, BEND4, GPR149, FBLN7, MIB2, PPP1R16A, PCDHA1, DLX4, EBF1, PRKCG, ZNF660, GBGT1, VWC2, CPXM2, KRT3, SHISAL2B, KCNK12, IL4I1, TRPA1, EBF4, DIO3, ASIP, DOK5, COL11A1, RTN4RL1, ANKRD53, CELF4, PCDHB13, PCDHA11, PER1, TDRP, ST6GAL2, DPF1, MTMR7, EIF4E3, RNF175, PPP1R3G, GYPC, TXNRD1, ZDHHC1, ZNF300, LRRC71, HBM, PCDHA3, SHISA3, ALOX15, RCSD1, LVRN, FBXO17, ZNF385B, NMNAT2, CYP2A13, SLC6A3, ESPN, TF, MATK, EMILIN3, CTNNA2, PRKG2, SYT9, GPR27, KANK4, CHCT1, COL23A1, PLEKHN1, CYTL1, UBE2QL1, CCNI2, SVEP1, GYS1, KL, MMP2, CYGB, ZBTB45, WNK4, ZNF582, QRFPR, GJB6, GPR83, LTBP2, GSC2, MICU3, OVOL2, COL8A1, MFSD2B, PIK3R5, C8orf34, FGF12, ZFP64, ZNF132, COL21A1, SYNPR, CAMK2B, TMC2, SHISA8, FBXO39, LGALS7B, KCNH6, PYDC1, GARIN1A, ADAMTS10, TRPS1, SLC5A8, PARP15, FREM3, ATP6V1B1, DDIT4L, HLF, DGKI, CD200, SYNPO2L, IRF4, KCNE1, CD1D, ENTREP3, GPR150, PCDHGB4, FLT4, NGB, ZNF536, TCF24, NECAB3, METTL24, ZNF486, SHISAL2A, ZNF285, LYL1, FOXF1, KCNMA1, CNGA3, CXCL14, CPM, ST6GALNAC6, PCSK2, SOWAHA, RARRES2

Column: 13059_2018_1492_MOESM5_ESM.xls-Gene_list-Pan-cancer_Hypomethylatd_Canyon_genes
Genes (20): C1D, FAM135B, ZNF479, MYBPC2, OR4C15, ACOX3, TTC34, EDN1, TUBA1C, TMEM132C, ITGB4, NOS1, PSMA6, SFN, TRMT44, RBFOX1, TMEM132D, RBM47, C6orf132, HCN1

Column: 13059_2018_1492_MOESM5_ESM.xls-Gene_list-Pan-cancer_Hypomethylated_cUMRs_genes
Genes (495): HNF4A, RAD51B, STYK1, DSCAM, KIF6, LYPD5, CIMIP2C, MYT1L, WDR88, NTRK3, MITD1, RYR1, CSMD2, POTEF, KCNQ3, GRIN3A, DYNC2H1, CXCL17, C2orf80, DGUOK, FAIM2, IGF2, SNRNP35, PTPRN, PERM1, SGCG, CBR3, RTP5, TEX11, GALK2, TBPL2, SLC24A3, TNFSF11, SGCA, TENM3, TSPAN16, PAK5, ERC2, FASTKD5, PEX14, CAMK2B, CFAP58, RNF212B, OASL, CHN2, ADAMTS9, SV2B, AJAP1, ASRGL1, FBXO16, NIPSNAP1, NUDT13, ASIC2, DDX19B, ATP8B3, PRR5, DNAH10, PIK3R5, PTGES3L-AARSD1, PCSK2, AGBL1, NBL1, LHFPL4, OR2T4, SLC6A3, PLD5, DENND2A, LOXHD1, GOLGA6L22, KIRREL3, KCNQ5, RAB3D, ANAPC5, PPP2R2C, MOBP, PLA2G4D, PROX2, PSORS1C2, ITGB2, ANK2, NUMA1, DYNC1I1, KCNIP1, OTOA, UBOX5, EPHA8, NLRP12, PHACTR3, PEBP4, BRF2, FANK1, TMEM179, MYO1H, CNTNAP2, NPY, GLDN, KCNJ9, F11R, DNAJB12, ARHGAP36, SMUG1, ZNF679, TSNARE1, CACNA1B, CACNA1E, CCDC63, MAML2, GRIN1, ATP5MJ, RPS6KA2, OR2M3, RNF170, BRSK2, LHFPL7, KCNIP4, TEX14, NRG1, KCNA2, CDH12, FAM135B, HTR2A, SLIT1, DEFB119, PNPLA5, C16orf82, DNAH9, PRKN, SCGB1D2, MUC17, CAPSL, SGSM1, CNTN4, RPL24, NPHS1, SORCS3, KCNN4, MED12L, KAZN, LCN9, DEFB116, ZFR2, OR4A5, GABRB3, IL1R2, LAMA2, ALOX15B, TRPM1, FIGLA, CPNE9, TSPOAP1, CNGB1, ATP13A3, PARD3, NME1, SLC6A18, ST18, PKNOX2, PDZD7, KLK8, PTPRJ, DNAJB13, MUCL1, KLF8, CDC42BPG, SAR1B, GABPB2, MICOS10-NBL1, TLL2, PPA1, ZNF14, B3GAT2, CDH22, DPP10, NALCN, PROZ, NAV2, TNNI3K, CAMTA1, DOK5, RARA, RDH13, KCNT1, NME1-NME2, SEMA6B, CUX1, ITGA8, NCEH1, CYB5R4, NALF1, AXDND1, PRSS3, IFT46, ADCY5, CDH6, RAB37, MYOCD, OR4C12, GRM4, LRMDA, TRPC7, EGFLAM, SPATS2, OR4X1, GRM8, HCN1, SMG8, NPAS1, GJB4, ZBTB46, CDH4, GALNT9, MYO18B, ANKRD30A, GSG1L, PAH, DGKI, HHAT, MUC16, ANAPC16, PRKG1, IQCJ-SCHIP1, URAD, KPNA5, SCUBE3, ITGA11, FRRS1, TSPAN18, KCNMA1, FKBPL, CHD5, IGSF9B, TCL1B, DCLK1, ARHGAP23, DCX, FAM107A, UPK2, KIAA0319, GALNT17, MRPS17, NME5, CUX2, DIP2B, NOX5, CNBD1, S100A7A, ADAM33, PDYN, DRC9, CCDC57, DBR1, PRUNE2, DZIP1L, TOPAZ1, TMPRSS7, CHRNA2, WDR59, SLC9A3, ITGAM, COL5A1, KHDC4, SLC12A5, SYNPR, COL5A3, SRRM3, CDHR2, ATP8A2, MED1, RASGEF1C, NBPF10, PTPN5, CADM2, PIGB, CWH43, RIPOR2, TPTE, RPL35A, ADAMTS4, MORN1, AARS1, CCR7, L3MBTL2, RYR3, FMOD, ZNF585B, ABCG2, NSG2, TEKT4, DNAH17, GTF2B, XKR6, USH2A, MYO16, FBXO17, THPO, OR2L13, ASTN2, SLC35F3, WDR24, SRRM4, CNGB3, LRFN2, PDE4C, KMO, LTBP1, MRPL48, LPIN1, OR4A16, IGSF21, POLR2D, CLPSL1, PAPPA2, RHAG, PDZD2, C5AR1, ARL15, NRM, TCF7L1, SFMBT1, LRRK1, APBB2, CRISPLD2, ONECUT1, PRKCB, KLHL1, TPTE2, NWD2, TPSD1, NBPF20, CRTAC1, C1QTNF1, VAT1L, ARHGAP40, RAB31, DNAH12, SPMIP7, MAP3K19, ACKR2, HPD, LCN1, PDE6B, DNAI2, C10orf90, RALGPS1, NTNG2, PEX19, CCZ1, SCGB1C1, IYD, RBFOX3, TECTA, SDK2, TMEM255B, BORCS8-MEF2B, ADARB1, QRICH2, SNTG2, MPP2, BRCA1, UNC5A, BPNT1, KIAA1217, IGF1R, TMC4, PRKAB1, SPIRE1, GH1, OR5D16, NME8, MBOAT7, NPAS3, OLFM2, DTNA, DAB1, CES5A, HS3ST4, RTL9, SGSM2, PTPRT, CFAP77, CMTM8, GRIN2A, TMEM132C, RAP1GAP2, NSMCE1, BAGE4, BAGE5, CDH13, PLA2G6, FPGT-TNNI3K, FREM1, TENM2, ISG15, AIPL1, RBM20, P3H3, EPX, KRT84, AARSD1, SCP2, FRMD4A, RDH12, ILDR1, LGR6, CCL1, SORCS1, GALNTL5, GRIK1, KLK9, NTRK1, OPCML, GRIK4, MC3R, MACROD2, BAGE3, OC90, CTCFL, INS-IGF2, PRSS33, DSCAML1, FAM151B, PDE1C, USP18, SPACA7, C1QC, PHEX, TAFA4, SLC26A5, TTC34, SEZ6, ASCC1, USP10, CHST8, XKR5, P3H2, MACF1, NQO1, RBFOX1, CIROZ, PLEKHG5, CRMP1, STKLD1, TIGIT, DPP6, PSORS1C1, EEF2KMT, MRPL30, JAKMIP3, EXOC6, KLK11, KCP, COL22A1, BMPER, TPH2, LACTB2, CORIN, CFAP46, PXT1, TNS4, LCP2, TCERG1L, PADI4, LRTOMT, KCNK9, RIMBP2, SEMA6D, ARSA, CACNG2, PDZRN4, DCC, CSMD1, NOS1, GRPR, PRSS55, GRXCR1, P2RY14, KCNQ2, C4orf33, MYH11, TAF2, DBH, RPRD1A, FLT4, ARHGAP28, NRXN3, TMEM132D, XKR9, MUC5B, LONP2, TEFM, GABBR2, MEI1, IQCJ, CEACAM6, NTM
